Paper: PMC10621828
Source: Rummagene, which extracts columns of genes from supplementary tables. Genes are given as human symbols even where the study used another organism, and not in the table's order.

Column: pone.0287574.s013.xlsx-SheetName-Unnamed_1
Caption: 1641 non-protein-coding assocaited mutations were discovered in 10234 samples of 31 types of cancers (**S1 Table**)  Summary of individual CAL protein coding genes in pan-cancer.(XLSX)  Click here for additional data file
Genes (22): BIRC5, BLNK, CAV1, CBX2, CBX5, CDCA8, CDT1, DACT1, G3BP1, GATA3, MED1, PLK4, POU5F1, RUNX2, STIL, TJP1, TJP3, TOPBP1, UBQLN2, USH1C, USP42, YAP1
